Paper: PMC12729191 (part 2 of 3)
Source: Rummagene, which extracts columns of genes from supplementary tables. Genes are given as human symbols even where the study used another organism, and not in the table's order.

Column: 13046_2025_3568_MOESM7_ESM.xlsx-Down-regulated_DEGs-TCGA-Down_n_2020
Genes (1982): A2M, A4GNT, AADAC, AADACL2, AADACL3, AADACL4, AASS, ABCA1, ABCA10, ABCA5, ABCA6, ABCA8, ABCA9, ABCB1, ABCB11, ABCB5, ABCC6, ABCC9, ABCD2, ABCG2, ABCG8, ABHD6, ABI3BP, ABLIM1, ABLIM3, ABRA, ABTB3, ACAA2, ACACB, ACAD11, ACADL, ACADS, ACKR1, ACKR3, ACKR4, ACKR5, ACO1, ACSL1, ACSL4, ACSM1, ACSM2A, ACSM2B, ACSM3, ACSM5, ACSS2, ACSS3, ACTA2, ACTG2, ACVR1C, ACVRL1, ADAD2, ADAM33, ADAMTS1, ADAMTS18, ADAMTS3, ADAMTS5, ADAMTS8, ADAMTS9, ADAMTSL4, ADCY4, ADCY5, ADCYAP1R1, ADD3, ADGRA1, ADGRA2, ADGRB3, ADGRD1, ADGRD2, ADGRF5, ADGRG3, ADGRG4, ADGRL2, ADGRL3, ADGRL4, ADH1A, ADH1B, ADH1C, ADH4, ADH6, ADHFE1, ADIPOQ, ADM, ADRA1A, ADRA2A, ADRA2B, ADRB1, ADRB2, ADRB3, AFAP1L1, AFF2, AFP, AGMO, AGPAT2, AGXT, AHNAK, AHSP, AIFM2, AK3, AK4, AK5, AKAIN1, AKAP12, AKAP19, AKAP6, AKR1C1, AKR1C2, AKR1C3, AKR1C8, AKR1D1, ALAS2, ALB, ALDH1A1, ALDH1A2, ALDH1A3, ALDH1L1, ALDH2, ALDH3A1, ALDOB, ALDOC, ALK, ALKAL2, ALPK3, ALPL, ALX4, AMBN, AMIGO2, AMOTL1, AMOTL2, AMPD1, AMY2B, ANGPT1, ANGPT4, ANGPTL1, ANGPTL2, ANGPTL4, ANGPTL5, ANGPTL7, ANGPTL8, ANK2, ANKDD1A, ANKDD1B, ANKK1, ANKRD20A1, ANKRD29, ANKRD33B, ANKRD35, ANKRD53, ANKRD65, ANO3, ANO6, ANTXR2, ANTXRL, ANXA1, ANXA3, ANXA8L1, AOC2, AOC3, AOX1, APBA1, APBB1IP, APCDD1, APCDD1L, APOB, APOD, APOL5, APOLD1, AQP1, AQP4, AQP7, ARAP3, ARC, ARHGAP10, ARHGAP20, ARHGAP24, ARHGAP26, ARHGAP31, ARHGAP36, ARHGAP42, ARHGAP6, ARHGEF10, ARHGEF15, ARHGEF28, ARHGEF4, ARHGEF40, ARHGEF6, ARID5A, ARID5B, ARL4A, ARMS2, ARRDC3, ARRDC4, ART4, ART5, ASB11, ASB4, ASB5, ASPA, ASPH, ASPNAT, ASTN1, ASXL3, ATF3, ATOH8, ATP13A4, ATP13A5, ATP1A2, ATP1B2, ATP2B4, ATP8B4, AVP, AVPI1, AVPR1A, AVPR2, B3GALT1, B3GAT1, B4GALT6, BACH2, BANK1, BBOX1, BCHE, BCL6, BEND2, BHLHE41, BHMT2, BIN1, BMP2, BMP3, BMP5, BMP6, BMPER, BMX, BNC1, BOC, BOK, BRINP1, BST1, BTN1A1, BTNL2, BTNL3, BTNL9, C10orf105, C10orf71, C10orf90, C11orf87, C11orf96, C13orf42, C14orf180, C16orf78, C16orf82, C18orf63, C19orf12, C1GALT1C1L, C1QTNF1, C1QTNF7, C1QTNF9, C1orf115, C1orf185, C20orf203, C22orf23, C2CD2, C2CD4B, C3, C4BPA, C6, C6orf58, C7, C8orf34, C8orf88, CA3, CA4, CAB39L, CABP1, CACHD1, CACNA1G, CACNA2D1, CADM2, CADM3, CALB2, CALCOCO1, CALCR, CALCRL, CALHM4, CAMK1, CAPN11, CAPN3, CAPZA3, CARD6, CASQ2, CAT, CAV1, CAV2, CAV3, CAVIN1, CAVIN2, CBLN1, CBLN4, CBX7, CCBE1, CCDC136, CCDC141, CCDC144A, CCDC152, CCDC158, CCDC169-SOHLH2, CCDC178, CCDC3, CCDC38, CCDC50, CCDC69, CCDC8, CCDC80, CCDC82, CCDC85A, CCL13, CCL14, CCL16, CCL2, CCL21, CCL23, CCL24, CCL28, CCM2L, CCN1, CCN3, CCN5, CD164L2, CD200, CD209, CD248, CD300LG, CD302, CD34, CD36, CD93, CD99L2, CDC14B, CDC14C, CDC42EP2, CDCP2, CDH12, CDH13, CDH20, CDH22, CDH23, CDH5, CDH8, CDKL2, CDKN1C, CDKN2C, CDNF, CDO1, CEACAM20, CEACAM8, CEBPA, CELF2, CEP112, CEP68, CER1, CES1, CETP, CFD, CFH, CFHR1, CFI, CFL2, CFP, CGB7, CH25H, CHCT1, CHL1, CHRDL1, CHRNA2, CHST3, CHST7, CHST9, CIDEA, CIDEC, CIMAP1C, CIMIP2B, CITED1, CKMT2, CLC, CLCA1, CLCA4, CLCN1, CLCN4, CLCNKB, CLDN10, CLDN11, CLDN19, CLDN5, CLDN8, CLDND2, CLEC10A, CLEC14A, CLEC1A, CLEC3B, CLEC4G, CLEC4M, CLIC2, CLIC5, CLIP4, CLMP, CLRN3, CLVS1, CLXN, CMA1, CMTM5, CNGA1, CNKSR2, CNN1, CNR1, CNRIP1, CNTFR, CNTN6, CNTNAP3, CNTNAP3B, COBLL1, COL14A1, COL17A1, COL25A1, COL4A3, COL4A6, COL6A6, COLGALT2, COQ8A, CORO2B, COX7A1, CPA1, CPA2, CPAMD8, CPEB1, CPED1, CPM, CPNE8, CPS1, CPXM2, CR1, CRB2, CREB5, CRHBP, CRHR2, CRIM1, CRIPTO, CRTAC1, CRTAP, CRY2, CRYAB, CRYBG3, CSF3, CSN1S1, CSRNP1, CSRNP3, CSRP1, CTIF, CTNNA3, CTNNAL1, CTSG, CTTNBP2, CTXN3, CUBN, CX3CL1, CX3CR1, CXCL12, CXCL2, CXCL3, CXCR2, CYBRD1, CYGB, CYP11A1, CYP1A1, CYP1A2, CYP26B1, CYP2U1, CYP39A1, CYP3A4, CYP46A1, CYP7A1, CYRIA, CYTL1, CYYR1, DAAM2, DAB2IP, DACT2, DAW1, DBX2, DCDC2, DCDC2C, DCN, DCT, DCUN1D3, DDR2, DEFB118, DEFB124, DEFB132, DENND2A, DENND2C, DEPP1, DES, DGAT2, DGKB, DGKI, DHRS3, DHRS7C, DHRS9, DIAPH2, DIPK1A, DIPK2B, DIXDC1, DKK3, DKK4, DLC1, DLG2, DLGAP2, DLK1, DLK2, DMD, DMGDH, DMRT2, DMRT3, DMTN, DNAAF9, DNAH6, DNAH9, DNAJB4, DNAJC18, DNASE1L3, DOC2B, DOCK11, DPP4, DPP6, DPRX, DPT, DPY19L2, DPYD, DPYS, DPYSL2, DRD2, DSC1, DSEL, DSG4, DST, DTX1, DUSP1, DUSP6, DUXA, EBF1, EBF2, EBF3, ECHDC1, ECHDC3, ECM2, ECRG4, ECSCR, EDA, EDA2R, EDAR, EDDM13, EDN1, EDN3, EDNRB, EEPD1, EFEMP1, EFNB3, EGF, EGFL6, EGFLAM, EGFR, EGR1, EGR2, EGR3, EHBP1, EHD2, EHHADH, EIF3L, EIF4E3, EIF4EBP2, ELANE, ELF5, ELMOD3, ELOVL3, EMCN, EMILIN2, EMILIN3, EML5, EMP1, EMX2, ENAM, ENDOU, ENPP2, ENPP6, ENTREP1, EOGT, EPAS1, EPB41L2, EPB41L4B, EPB42, EPCIP, EPDR1, EPHA2, EPHB1, EPM2A, EPS8, EQTN, ERG, ERICH4, ERVFRD-1, ESAM, ESR2, ESYT1, ETS2, ETV1, ETV3L, ETV5, EVC2, EXOC1L, EYS, EZH1, F10, F13A1, F3, F8, FABP4, FABP9, FADS3, FAM107A, FAM110D, FAM124A, FAM124B, FAM13A, FAM13C, FAM149A, FAM162B, FAM170B, FAM180B, FAM181A, FAM184A, FAM228A, FAM236D, FAM237A, FAM3D, FAM43A, FAM47E-STBD1, FAM89A, FAT2, FAT4, FAXDC2, FBLN1, FBLN2, FBLN5, FBXO32, FBXO40, FCER1A, FCER2, FCN2, FER, FERMT2, FEZ1, FEZF2, FFAR3, FFAR4, FGD4, FGD5, FGF1, FGF16, FGF17, FGF2, FGF7, FGF8, FGFBP1, FGFBP2, FGL2, FHL1, FHL5, FHOD3, FIGLA, FIGN, FILIP1, FILIP1L, FLI1, FLNC, FLRT2, FLT4, FMNL2, FMO2, FMOD, FNDC4, FOLR2, FOS, FOSB, FOXI2, FOXN2, FOXN3, FOXO1, FOXO4, FOXP2, FPGT-TNNI3K, FREM1, FREM3, FRMD1, FRMD3, FRMPD1, FRMPD2, FRMPD4, FRRS1L, FSTL1, FXYD1, FXYD2, FZD4, FZD5, FZD7, G0S2, GABARAPL1, GABRA2, GABRA4, GABRE, GABRG1, GAL3ST1, GALNT15, GALNT8, GALR1, GARIN4, GAS1, GAS2, GAS2L2, GAS7, GBE1, GCK, GCNT4, GCOM1, GDA, GDF10, GDPD5, GEM, GFAP, GFOD1, GFRA2, GFRAL, GH1, GHR, GIMAP1, GIMAP5, GIMAP6, GIMAP7, GIMAP8, GIPC2, GKN1, GLB1L3, GLDN, GLP2R, GLRA3, GLT1D1, GLYAT, GLYCTK, GMNC, GNAI1, GNAL, GNG11, GNG2, GNG7, GOLGA6L4, GOLGA8A, GOLGA8F, GOLGA8G, GOLGA8H, GOLGA8K, GOLGA8M, GOLGA8N, GOLGA8O, GOLGA8Q, GOLGA8R, GOLGA8S, GOLGA8T, GPAM, GPAT3, GPATCH11, GPBAR1, GPC3, GPD1, GPIHBP1, GPLD1, GPM6B, GPR142, GPR146, GPR149, GPR15, GPR17, GPR34, GPR42, GPR50, GPR75, GPRASP1, GPRASP2, GPRC5B, GPX3, GRAMD2B, GREM2, GRIA4, GRIK1, GRIN2B, GRIP2, GRK3, GRK5, GRXCR2, GSN, GSPT2, GSTM2, GSTM5, GULP1, GYG2, GYPC, GYPE, GYS2, HAAO, HABP4, HADH, HAP1, HAS1, HAS3, HBA1, HBA2, HBB, HBEGF, HBG2, HBM, HBZ, HCAR2, HCAR3, HCN1, HCRTR1, HEPACAM, HFM1, HGF, HHATL, HHIP, HIF3A, HLF, HMCN2, HMGCS2, HOGA1, HORMAD2, HOXA10, HOXA2, HOXA3, HOXA4, HOXA5, HOXA6, HOXA7, HOXA9, HOXD3, HP, HPD, HPR, HPSE2, HRC, HRNR, HS3ST4, HSD11B1, HSD17B11, HSD17B13, HSD17B2, HSD3B1, HSDL2, HSPA12A, HSPA12B, HSPB2, HSPB6, HSPB7, HTR2A, HTR3C, HTR4, HYAL1, HYCC1, ICAM2, ID1, ID4, IFFO2, IFNA8, IFNE, IGF1, IGFBP1, IGFBP6, IGFN1, IGIP, IGSF10, IHO1, IL11RA, IL13, IL17B, IL17D, IL17RD, IL1R1, IL1RAPL2, IL33, IL34, IL6, INKA2, INMT, INPP1, INSYN2B, INTS6L, IQCN, IQSEC3, IRAG1, IRAK3, IRS2, IRX1, IRX6, ISLR2, ISM1, ITGA1, ITGA7, ITGA9, ITGB1BP1, ITIH2, ITIH5, ITLN1, ITM2A, ITPRIPL1, ITSN1, JADE1, JAM2, JAM3, JCHAIN, JPH2, JPH4, JUN, KALRN, KANK1, KANK2, KANK3, KAT2B, KBTBD13, KCNA1, KCNA2, KCNA4, KCNA5, KCNAB1, KCNB1, KCNC4, KCNE1, KCNH5, KCNH8, KCNIP1, KCNIP2, KCNJ16, KCNJ2, KCNJ8, KCNMB1, KCNMB2, KCNS1, KCNT2, KCTD12, KCTD14, KCTD16, KCTD4, KCTD8, KDM4E, KDR, KHDC3L, KIAA0408, KIAA1614, KIF17, KIF25, KIF26A, KIRREL1, KIT, KL, KLB, KLF10, KLF11, KLF14, KLF15, KLF2, KLF4, KLF6, KLF8, KLF9, KLHDC1, KLHL10, KLHL13, KLHL21, KLHL29, KLHL3, KLHL30, KLHL31, KLHL33, KLHL4, KLHL40, KLK2, KLK3, KLK7, KLRF1, KRT14, KRT15, KRT17, KRT25, KRT5, KRT74, KRTAP1-1, KRTAP13-4, KY, LAMA1, LAMA2, LAMA3, LAMA4, LAMB3, LAMC1, LAMC2, LAMC3, LARP6, LCA5, LCE3A, LCN10, LCN15, LCN6, LDB2, LDB3, LDHD, LDLRAD2, LEP, LEPR, LGALS12, LGI4, LGR4, LGR6, LHCGR, LHFPL6, LHFPL7, LHX6, LIFR, LILRB5, LIMCH1, LIMS2, LIPE, LIPJ, LIX1L, LMO2, LMO3, LMOD1, LMX1A, LOC102723475, LOC102724197, LONRF3, LOXHD1, LOXL4, LPA, LPAR6, LPCAT2, LPIN1, LPL, LRCH2, LRFN5, LRIG3, LRP1, LRP4, LRRC2, LRRC34, LRRC38, LRRC3B, LRRC70, LRRC74A, LRRC8C, LRRN3, LRRN4CL, LRRTM2, LRRTM4, LTBP4, LURAP1, LUZP2, LVRN, LYLDT1, LYVE1, MAB21L1, MAF, MAFF, MAGEE2, MAMDC2, MAML2, MAOA, MAP1B, MAP1LC3C, MAP2K6, MAP3K20, MAP3K8, MAP7D3, MAPK10, MARCO, MARK1, MAS1, MAS1L, MASP1, MASP2, MATN2, MBNL2, MCAM, MCTP1, MDFIC, ME1, MECOM, MEDAG, MEF2C, MEIS2, MEOX1, MEOX2, MEST, MET, METTL24, MFAP4, MFAP5, MFNG, MGAM2, MGARP, MGAT3, MGAT4C, MGLL, MGST1, MICAL3, MICU3, MID1, MITF, MLIP, MLXIPL, MMD, MME, MMP19, MMP27, MMP28, MMRN1, MMRN2, MOB3B, MOCS1, MOGAT1, MPDZ, MPL, MPO, MPPED2, MPZ, MRAP, MRAP2, MRAS, MRC1, MRGPRF, MRGPRX2, MRGPRX3, MRGPRX4, MROH2B, MROH7, MROH8, MS4A4A, MS4A4E, MS4A6E, MSRA, MSRB3, MSTN, MSX1, MT1M, MT1X, MTARC1, MTCL3, MTMR10, MTURN, MUC15, MUC3A, MUC7, MXRA7, MYCBP2, MYCT1, MYEOV, MYH1, MYH11, MYH2, MYH3, MYL2, MYL3, MYL7, MYL9, MYLK, MYMX, MYO16, MYO1H, MYO7B, MYOC, MYOCD, MYOM1, MYOM2, MYOM3, MYOZ2, MYRIP, MYZAP, N4BP2L1, NAALAD2, NAALADL1, NACAD, NAP1L2, NATD1, NAV2, NCALD, NCAM1, NCOA7, NDN, NDNF, NDRG2, NECAB1, NECTIN3, NEDD9, NEGR1, NES, NEXN, NFAT5, NFIB, NGFR, NIPSNAP3B, NKAIN2, NKAPL, NLGN1, NLGN4X, NLRP1, NLRP13, NMB, NMNAT2, NMRK2, NMT2, NMUR1, NNAT, NODAL, NOS1, NOTCH4, NOVA2, NPAP1, NPAS3, NPAS4, NPM2, NPR1, NPR2, NPR3, NPY2R, NPY4R, NPY4R2, NR3C1, NR3C2, NR4A1, NR4A3, NR5A2, NRG1, NRG2, NRIP2, NRN1, NRP1, NRXN1, NSG1, NT5E, NTF4, NTN5, NTRK2, NTRK3, NUDT7, NWD2, NXNL1, NXPE2, NXPE4, NYAP1, OGFRL1, OGN, OLFML1, OLFML2A, OPN4, OPRPN, OR10A3, OR1E1, OR2A1, OR2A25, OR2A42, OR2B11, OR2L13, OR2L2, OR2L3, OR2T4, OR3A2, OR51E1, OR52N4, OR5K2, OR5P2, OR5P3, OR7A5, OR7C1, OSR1, OSTN, OTC, OVCH1, OVCH2, OXGR1, OXTR, P2RX6, P2RY12, P2RY14, P3H2, PACRG, PAK3, PAK5, PALM, PALM2AKAP2, PALMD, PAMR1, PAPOLB, PAPPA2, PAQR9, PARD3B, PARM1, PARVA, PAX3, PC, PCARE, PCBP3, PCCA, PCDH18, PCDH9, PCDHB15, PCDHB4, PCDHGA2, PCDHGA3, PCDHGA9, PCDHGB6, PCDHGB7, PCK1, PCNX1, PCOLCE2, PCSK5, PCYOX1, PDE11A, PDE1A, PDE1B, PDE1C, PDE2A, PDE3B, PDE7B, PDE8B, PDGFA, PDGFD, PDGFRA, PDGFRL, PDK4, PDLIM3, PDLIM4, PDP2, PDZD2, PDZRN3, PEAR1, PECAM1, PECR, PELI1, PELI2, PEMT, PENK, PER1, PER2, PF4, PF4V1, PFKFB1, PFKFB3, PGA3, PGA5, PGAP4, PGM1, PGM5, PHKG1, PHLDB1, PHLDB2, PHYHIP, PHYHIPL, PI16, PID1, PIGR, PIK3C2G, PIK3R1, PINLYP, PINX1, PIP4P2, PIP5K1B, PIWIL2, PIWIL4, PKD2, PKDCC, PKHD1L1, PKNOX2, PLA2G2A, PLA2G4A, PLA2G5, PLA2R1, PLAAT3, PLAAT5, PLAC9, PLAGL1, PLCH2, PLCL2, PLCXD3, PLCZ1, PLD1, PLD5, PLEKHH2, PLEKHM3, PLIN1, PLIN2, PLIN4, PLN, PLP1, PLPP1, PLPP3, PLPP7, PLPPR1, PLPPR4, PLSCR4, PLTP, PLXNA4, PM20D1, PMEL, PMP2, PNMA8B, PNMA8C, PNPLA2, PODN, POPDC1, POU2AF2, POU3F3, POU6F1, PPARA, PPARG, PPARGC1A, PPBP, PPDPFL, PPL, PPM1F, PPM1L, PPP1R12B, PPP1R14A, PPP1R15A, PPP1R16B, PPP1R17, PPP1R1A, PPP1R3G, PPP2R1B, PPP2R2B, PRCD, PRDM11, PRDM16, PRDM5, PRDM8, PRELP, PREX2, PRG4, PRICKLE2, PRIMA1, PRKAR2B, PRKCA, PRKD1, PRKN, PRNP, PROK1, PROK2, PROKR1, PROS1, PROX1, PRRG1, PRRG3, PRRT4, PRSS51, PRUNE2, PRX, PRXL2A, PSD2, PSG1, PTCH1, PTCH2, PTCHD1, PTF1A, PTGDR2, PTGDS, PTGER3, PTGER4, PTGFR, PTGIS, PTGS2, PTH1R, PTN, PTPN14, PTPN21, PTPRB, PTPRM, PTPRQ, PTPRZ1, PTX3, PXDC1, PYGL, PYGM, PYROXD2, QKI, RAB3C, RAPGEF3, RARB, RARRES2, RASA3, RASA4, RASD1, RASGRF2, RASIP1, RASL10A, RASL10B, RASL11A, RASL12, RASSF6, RASSF9, RAX2, RBMS2, RBMS3, RBP4, RBP7, RBPMS2, RCAN1, RCAN2, RCBTB2, RCVRN, RDH5, RECK, RELN, RERGL, RETSAT, REV3L, RFTN2, RFX2, RGCC, RGL1, RGMA, RGN, RGPD8, RGS2, RGS6, RGS7BP, RHOJ, RHOQ, RHOU, RHOXF1, RIC3, RILP, RIMS3, RNASE1, RNASE13, RNASE4, RNASE7, RNASE8, RND3, RNF112, RNF125, RNF150, RNF157, RNF180, RNF186, RNF39, ROBO3, ROBO4, RP1L1, RPE65, RPS4Y1, RPS6KA3, RRAGD, RRAS2, RSPO1, RSPO3, RTL3, RUNDC3B, RUNX1T1, RXRG, RYR3, S100A4, S100B, S1PR1, SAA1, SAA2, SAA2-SAA4, SAA4, SACS, SAMD4A, SAMD5, SASH1, SATB1, SBK3, SCARA5, SCARF1, SCD, SCGB1A1, SCGB3A1, SCHIP1, SCN11A, SCN2A, SCN2B, SCN3A, SCN3B, SCN4A, SCN4B, SCN5A, SCN7A, SCN9A, SCRN2, SCTR, SEL1L2, SELE, SELENOP, SELP, SEMA3A, SEMA3D, SEMA3G, SEMA5A, SEMA6A, SEMA6D, SEPTIN10, SERPIND1, SERPINF1, SERPING1, SERTM1, SERTM2, SFRP1, SFTPA1, SFTPB, SGCA, SGCB, SGCE, SGCG, SGCZ, SGK1, SGK2, SH3BGRL2, SH3D19, SH3RF2, SH3TC2, SHANK3, SHC3, SHE, SHISA3, SHMT1, SHOX, SHROOM4, SIGLEC11, SIK2, SIM1, SIRPA, SKAP2, SLC10A6, SLC13A2, SLC14A2, SLC15A5, SLC16A11, SLC16A12, SLC16A7, SLC17A7, SLC19A3, SLC1A3, SLC1A7, SLC22A11, SLC22A12, SLC22A25, SLC22A3, SLC24A4, SLC25A18, SLC25A25, SLC25A27, SLC25A34, SLC26A3, SLC27A6, SLC28A3, SLC29A4, SLC2A12, SLC2A4, SLC35F1, SLC35F3, SLC35G2, SLC36A2, SLC47A2, SLC4A1, SLC4A4, SLC51B, SLC5A1, SLC5A4, SLC60A1, SLC6A2, SLC7A10, SLC7A14, SLC7A3, SLC8A3, SLC9A9, SLCO1A2, SLCO1B3-SLCO1B7, SLCO1C1, SLIT2, SLIT3, SLITRK2, SLITRK3, SMAD9, SMIM10, SMIM10L2A, SMIM10L2B, SMIM21, SMIM3, SMIM35, SMIM9, SMLR1, SMYD1, SNCA, SNCAIP, SNCG, SNTB2, SNTG2, SOBP, SOCS2, SOCS3, SOD3, SORBS1, SORBS2, SOSTDC1, SOX17, SOX5, SOX7, SPAAR, SPARCL1, SPART, SPATA22, SPATA31F3, SPATA9, SPHKAP, SPINK9, SPMIP8, SPOCK3, SPRR2B, SPRR2F, SPRY1, SPRY2, SPTA1, SPTB, SPTBN1, SPX, SRL, SRPX, SSMEM1, SSPN, SSTR1, ST6GALNAC3, ST6GALNAC6, ST8SIA2, STAB2, STAC2, STARD8, STARD9, STAT5A, STAT5B, STBD1, STK32A, STON1, STON1-GTF2A1L, STOX2, STS, STX11, STX19, STXBP1, STXBP6, SULT1C3, SULT1C4, SV2B, SV2C, SVEP1, SYCE1, SYN2, SYNDIG1L, SYNE1, SYNE3, SYNM, SYNPO, SYNPO2, SYPL2, SYT15, TAC1, TACC1, TACR1, TAFA1, TAGLN, TAL1, TAMALIN, TBC1D4, TBX15, TBX18, TBXT, TCEAL2, TCEAL5, TCEAL6, TCEAL7, TCF15, TCF21, TCF7L2, TCN2, TCP11L2, TDRD10, TEAD1, TECTB, TEF, TEK, TENM1, TENM2, TENM3, TERB2, TESC, TEX26, TF, TFPI, TGFBR2, TGFBR3, THBD, THRB, THRSP, THSD1, THSD7A, THSD7B, TIE1, TIMP4, TINAGL1, TIPARP, TK2, TKTL1, TLCD2, TLE4, TLL1, TLN2, TLR3, TLR4, TM4SF18, TMBIM1, TMC2, TMCC3, TMEFF2, TMEM100, TMEM132C, TMEM140, TMEM170B, TMEM178A, TMEM196, TMEM213, TMEM220, TMEM236, TMEM252, TMEM255A, TMEM273, TMEM35A, TMEM37, TMEM47, TMEM71, TMEM88, TMIE, TMOD1, TMOD2, TMPRSS11F, TMPRSS2, TMT1A, TMTC1, TNFRSF10D, TNFRSF8, TNFSF12-TNFSF13, TNMD, TNNT3, TNS1, TNS2, TNS4, TNXB, TP53AIP1, TP63, TPO, TPPP, TPPP2, TPPP3, TRABD2B, TRARG1, TRDN, TREH, TRHDE, TRIM2, TRIM29, TRIM50, TRIM61, TRMT9B, TRPC1, TRPC6, TRPM1, TRPM3, TRPM6, TSHB, TSHR, TSHZ2, TSKS, TSLP, TSPAN11, TSPAN19, TSPAN7, TTC28, TTC7B, TTLL10, TTPA, TUBB6, TULP2, TWIST1, TWIST2, TXNIP, TYRO3, UBL4B, UGP2, UGT2B28, UNC13C, URAD, USHBP1, USP44, USP53, USP6, UST, UTRN, UTS2B, UTY, VAT1L, VEGFD, VGLL2, VGLL3, VIM, VIP, VIT, VKORC1L1, VLDLR, VSIG4, VSIR, VSTM4, VWCE, VWF, WASF3, WDPCP, WDR86, WFDC8, WFIKKN2, WIF1, WLS, WNT10B, WNT11, WNT8A, WNT9B, WSCD1, WSCD2, XAGE3, XDH, XG, XKR4, XPNPEP2, YAP1, YPEL4, ZBTB16, ZC3H12B, ZC3H12C, ZCCHC12, ZCCHC24, ZDBF2, ZDHHC15, ZDHHC2, ZEB1, ZEB2, ZFP36, ZFP36L2, ZFPM2, ZNF106, ZNF366, ZNF423, ZNF462, ZNF471, ZNF483, ZNF502, ZNF662, ZNF677, ZNF727, ZNF728, ZPBP, ZSCAN23, ZSCAN4, ZSWIM2

Column: 13046_2025_3568_MOESM7_ESM.xlsx-Down-regulated_DEGs-Common-Down_n_95
Genes (95): ABCA5, ACTG2, ADAMTS1, ADD3, ADRB2, AMOTL1, ANKRD29, ANXA1, APCDD1, ARHGEF6, BHLHE41, BOC, CAV1, CDO1, CHL1, CLMP, CNN1, COL14A1, CRIM1, CRYAB, CRYBG3, CYYR1, DMD, DPYSL2, ECHDC1, EFEMP1, EGR1, EMP1, EOGT, ETS2, FABP4, FAXDC2, FMO2, FOXO1, GHR, GNAI1, GPRASP1, GULP1, HLF, HOXA5, ID4, IGFBP6, IL33, IRS2, IRX1, ITM2A, KANK1, LMOD1, LPL, MAMDC2, MAOA, MATN2, MEIS2, MET, MID1, MME, MT1M, MYL9, NDRG2, NFIB, OSR1, PALMD, PAMR1, PDGFD, PDZD2, PELI2, PIK3R1, PKD2, PLAGL1, PLEKHH2, PLSCR4, PPL, PROS1, RBP7, RGL1, RGN, RSPO3, SAMD4A, SH3BGRL2, SPARCL1, SPRY2, SYNM, SYNPO2, TCEAL7, TGFBR3, TM4SF18, TMEM220, TMEM47, TMT1A, TSPAN7, TTC28, TXNIP, VIT, WASF3, ZBTB16

Column: 13046_2025_3568_MOESM7_ESM.xlsx-Up-regulated_DEGs-GSE10810-UP_n_593
Genes (586): ABAT, ABCD3, ABHD17C, ABHD2, ABRACL, ACBD3, ACTR2, ADAM12, ADAM28, AGR2, AGR3, ALCAM, ALDH3B2, ALYREF, ANKRD30A, ANLN, ANXA9, AP1AR, AP1M2, AP1S1, APH1A, APOC1, ARFGEF3, ARNT2, ARRDC1, ASPM, ATAD2, ATP1B1, ATP6V0B, AURKA, B3GALNT1, BAIAP2L1, BAMBI, BARD1, BASP1, BCL2A1, BGN, BHLHE40, BICDL1, BIK, BIRC5, BLNK, BRI3BP, BSPRY, BUB1B, C19orf33, C1orf56, C5orf46, C9orf152, CA12, CA2, CALHM6, CANT1, CAPG, CAPN8, CBX4, CCDC167, CCN4, CCNB1, CCNB2, CCND1, CCR5, CCT3, CD24, CD37, CD9, CDC20, CDC50B, CDCA3, CDCA4, CDH1, CDH11, CDK1, CDK5, CDKN3, CDS1, CEACAM6, CELSR1, CENPF, CENPN, CENPU, CENPX, CEP15, CEP43, CERS2, CERS6, CFB, CGN, CHML, CHMP4C, CHST11, CKAP2, CKAP4, CKS2, CLDN1, CLDN3, CLDN4, CLDN7, CLEC7A, CMPK2, COL10A1, COL11A1, COL5A2, COMP, CORO2A, COX6C, COXFA4L3, CRABP2, CREB3L4, CTHRC1, CTPS1, CTPS2, CXADR, CXCL10, CXCL9, CXCR4, CYFIP2, CYTH2, DBF4, DCAF13, DCTPP1, DEGS2, DENND1B, DIO2, DLG3, DNAJC12, DNAJC3, DONSON, DPP3, DSP, DTL, DYNC2I2, DYNLT2B, ECT2, EEF1A2, EFCAB11, EFNA4, EGLN3, ELAPOR1, ELMO3, ELMOD2, EME1, ENC1, ENPP5, EPCAM, EPPK1, EPRS1, EPSTI1, ERBB2, ERBB3, ERMP1, ERP27, ESRP1, ETNK1, EVL, EXPH5, EZR, F11R, F12, F2RL2, FAM110C, FAM234B, FAP, FBP1, FBXL16, FCMR, FEN1, FGD3, FGFR3, FKBP4, FLVCR1, FN1, FNDC1, FOXA1, FSIP1, FUS, FXYD3, FZD2, G2E3, GALE, GALNT2, GALNT6, GALNT7, GATA3, GCH1, GDF15, GFRA1, GFUS, GGCT, GGH, GINS1, GJB2, GOLM1, GOT2, GPATCH2, GPATCH4, GPR160, GPR65, GPR68, GPRC5A, GREB1, GREM1, GRHL2, GRP, GRTP1, GSR, GSTCD, GSTO2, GXYLT2, GZMK, H1-2, H2AC14, H2AC25, H2AC6, H2AX, H2BC12, H2BC12L, H2BC21, H2BC5, H2BC9, H3-3A, H4C8, HACD3, HMGB3, HOOK1, HOPX, HOXC10, HPRT1, IDH2, IER3, IFI6, IGF1R, IGSF3, IL17RB, IL4I1, IL7R, ILF3, INAVA, INHBA, INPP4B, IRF6, IRF7, IRX3, IRX5, ISG15, ISG20, JPT1, KCNE4, KCNK1, KCNS3, KDM4B, KDM5B, KIF2C, KIF5C, KIFC2, KLHDC9, KMO, KNSTRN, KPNA2, KRT18, KRT19, KRT8, KRTCAP3, LAGE3, LAMP1, LAMP5, LEF1, LLGL2, LMNB1, LRG1, LRRC1, LRRC15, LSR, LYPD3, LYPLA1, MAD2L1, MAGED2, MAL2, MAPK13, MAPT, MARCKS, MARCKSL1, MARVELD2, MARVELD3, MAZ, MB, MBOAT2, MCL1, MCM2, MCM4, MDK, MDM2, MELK, METRN, MFAP2, MICAL2, MICB, MIF, MLLT11, MLPH, MMEL1, MMP11, MMP3, MMP9, MREG, MRPL13, MRPS30, MSI2, MSMO1, MTHFD2, MUC1, MXRA5, MYB, MYO5B, MYO6, NAA15, NANS, NAT1, NAXE, NCBP1, NDC80, NDUFAF6, NEBL, NEK2, NELL2, NETO2, NHERF1, NME1, NMRAL1, NPNT, NREP, NUP210, NUSAP1, NVL, OAS2, OAZ3, OCIAD2, OCLN, OPN3, OVOL1, OVOL2, P3H4, PABPC1L, PACC1, PAFAH1B3, PAICS, PAIP1, PANK3, PAQR4, PARD6B, PARP9, PATJ, PBK, PCLAF, PCNA, PDIA4, PDK3, PHLDA2, PHLDB3, PIERCE1, PKIB, PKM, PKP3, PLA2G7, PLAAT4, PLAUR, PLEK2, PLEKHF2, PLPP2, PLPP4, PLPP5, PLS1, PMAIP1, POLE2, POLR3K, POSTN, PPAT, PPIL1, PPM1H, PPP4C, PRC1, PRIM1, PRKCZ, PRLR, PROM2, PRPS1, PRR15, PRR15L, PRRC1, PRRC2C, PRRG4, PRSS23, PRSS8, PSD3, PSENEN, PTBP3, PTK7, PTTG1, PYCARD, PYCR1, RAB15, RAB17, RAB25, RAB26, RAB27B, RAB31, RAB3IP, RAC2, RACGAP1, RAD54B, RAI14, RALGPS2, RASGRP1, RBM47, RCC1, REEP1, REEP6, RFC4, RGS1, RGS4, RHNO1, RHOB, RHOH, RHPN2, RIGI, RMI1, RMI2, RNASEH2A, ROGDI, RPL39L, RRM2, RSAD2, RTKN, RUNX2, S100A14, S100P, SACK1H, SAMD12, SAP30, SCNN1A, SDC1, SDC4, SDF2L1, SDR16C5, SDS, SEC23B, SEC24D, SERINC2, SERPINA3, SERPINE1, SERPINE2, SEZ6L2, SFN, SFXN1, SFXN2, SHROOM3, SIAH2, SIDT1, SIX4, SLAMF8, SLC16A6, SLC1A1, SLC1A4, SLC20A1, SLC2A1, SLC2A10, SLC35A2, SLC37A1, SLC38A1, SLC39A11, SLC39A4, SLC39A6, SLC39A9, SLC44A1, SLC44A4, SLC4A7, SLC52A3, SLC7A5, SLITRK6, SMARCC1, SMC4, SMIM22, SMN1, SMYD3, SORD, SOX4, SOX9, SPAG5, SPATS2, SPDEF, SPINT1, SPINT2, SPP1, SQLE, SRD5A3, SRSF6, SSX2IP, STAP2, STARD10, STK26, STRBP, STXBP2, SUCO, SUGCT, SULF1, SUSD3, SYNE4, SYNGR2, SYT17, SYTL1, SYTL2, TACC3, TC2N, TFAP2A, TFF1, TFF3, TGS1, THBS1, THSD4, THY1, TIMELESS, TIPRL, TJP3, TK1, TMC4, TMC5, TMED3, TMEM125, TMEM259, TMEM45A, TMEM45B, TMEM54, TMEM9, TMEM97, TMPO, TNFRSF12A, TOM1L1, TOP1, TOP2A, TOX3, TP53RK, TPD52, TPX2, TRAF4, TREM2, TRIB3, TRIP13, TRPS1, TSPAN1, TSPAN13, TSPAN5, TTC39A, TUFT1, TYMP, TYMS, UBE2C, UBE2S, UBE2T, UBFD1, UGCG, UHRF1, USP10, VAMP8, VAV3, VCAN, VDR, VMP1, WASL, WDR54, WFDC2, WNT5A, XBP1, YDJC, ZBTB42, ZCCHC10, ZFP36L2, ZG16B, ZNF239, ZNF281, ZNF552, ZNF587, ZNF587B, ZNF678, ZNF92, ZWILCH, ZWINT

Column: 13046_2025_3568_MOESM7_ESM.xlsx-Up-regulated_DEGs-GSE21422-UP_n_926
Genes (906): ABHD12, ABHD17C, ABHD2, ABRACL, ACOT7, ACP5, ACTR3, ADAM19, ADAM28, ADAM9, ADAMDEC1, ADAR, ADCK2, ADIPOR1, ADNP, ADORA3, ADSS2, AGR2, AGR3, AHCY, AIM2, ALDH18A1, ALG6, ALYREF, ANKEF1, ANKRD22, ANLN, ANO9, ANP32E, AP1G2, AP1M2, APH1A, APOBEC3B, APOC1, APOO, APRT, ARFGEF3, ARHGAP32, ARRDC1, ASF1B, ASPM, ATAD2, ATP13A1, ATP2A2, ATP2C2, ATP6AP1, ATP6V0B, ATP6V0E2, AURKA, AURKB, AZIN1, B3GALNT1, B3GALT6, B3GAT3, B3GNT2, B4GALT3, BAIAP2, BAMBI, BARD1, BASP1, BATF, BATF2, BAX, BCCIP, BCL2A1, BCL2L12, BCOR, BEND3, BGN, BHLHE40, BICDL2, BIK, BIRC5, BLM, BLNK, BORA, BRI3BP, BUB1, BUB1B, BZW1, C1orf122, C1orf56, C4orf46, CABLES2, CALR, CAMK2N1, CAMSAP3, CAPG, CAPS, CASKIN1, CASP3, CBX4, CCDC167, CCDC24, CCNA2, CCNB1, CCNB2, CCNE2, CCT3, CCT5, CD300LF, CD37, CD72, CD9, CDC20, CDC42SE1, CDC42SE2, CDC45, CDCA2, CDCA3, CDCA4, CDCA5, CDCA8, CDH11, CDK1, CDK5, CDK5R1, CDKN3, CDS1, CDS2, CENPE, CENPH, CENPK, CENPL, CENPM, CENPN, CENPU, CENPW, CENPX, CEP15, CEP43, CEP55, CEP85, CERS2, CFL1, CGN, CHEK1, CHORDC1, CIAO2A, CIB1, CISD1, CISD2, CKAP5, CKS2, CLDN3, CLDN7, CLGN, CLTC, CMC2, CMPK2, CNNM4, CNOT11, COA6, COG2, COG7, COL10A1, COL11A1, COMMD3, COMP, COPB2, CORO2A, COXFA4L3, CRABP2, CREB3L4, CRIP2, CRNKL1, CSE1L, CSK, CSNK1D, CSNK2A1, CSTF2, CTHRC1, CTPS1, CTSB, CTSD, CTSH, CUEDC1, CXCL10, CXCL11, CXCL9, CXCR4, CYBC1, CYP27B1, CYTH2, CYTIP, DAP, DAP3, DBF4, DBNDD1, DCTPP1, DDA1, DDIAS, DDX39A, DEGS2, DEPDC1B, DHRS13, DIABLO, DLGAP5, DNAAF4, DNAH5, DNAJA3, DNAJC10, DNAJC9, DNMT1, DNMT3B, DONSON, DOP1B, DPCD, DPH3, DPM2, DPP3, DPY30, DTL, DUS4L, DUSP5, DYNC2I2, DYNLT1, DYNLT2B, E2F5, E2F8, ECT2, EEF1E1, EEIG1, EFNA1, EFNA3, EIF4A3, EIF4E, EIPR1, ELMOD2, EME1, ENAH, ENOPH1, ENSA, ENTPD1, ENY2, EOLA1, EOLA2, EPN3, EPSTI1, ERGIC1, ERMP1, ERO1A, ESPL1, ESPN, ESRP1, ESYT2, ETNK1, ETNK2, EVPL, EXO1, EXOC2, EXOC6, EZH2, EZR, F12, FAM110A, FAM110C, FAM111A, FAM174B, FAM91A1, FANCI, FBP1, FBRSL1, FBXL19, FBXO5, FBXO6, FCGR3B, FEN1, FGFR3, FHDC1, FIRRM, FLAD1, FLVCR1, FOXA1, FOXK2, FOXM1, FOXO6, FPR3, FSAF1, FXYD3, G3BP2, GALNT6, GALNT7, GAPDH, GAS2L3, GATA3, GBP5, GCH1, GCNT1, GEMIN7, GID8, GINS1, GJB2, GMFB, GMPS, GNL3L, GNPNAT1, GOT1, GOT2, GPD2, GPR137B, GPR160, GPR183, GPRC5A, GRAMD1A, GRHL2, GSKIP, GSPT1, GTF2IRD1, GTF3C1, GTF3C2, H1-2, H2AC25, H2AC6, H2AC8, H2AX, H2AZ1, H2AZ2, H2BC12, H2BC12L, H2BC21, H2BC5, H2BC9, H4C8, HACD3, HAGHL, HDAC1, HDGF, HGH1, HID1, HJURP, HLA-DMB, HLA-DRA, HMGA1, HMGB2, HMGB3, HMGCR, HMGN1, HMMR, HNRNPAB, HOOK1, HOXC10, HOXC13, HPN, HPS3, HPSE, HSD17B6, HSPA14, HSPE1, HSPH1, IARS1, IDE, IDI1, IDO1, IER3IP1, IER5L, IFI6, IFT70A, IGSF8, IGSF9, IL18, IL4I1, ILF2, INAVA, INTS8, IRF1, IRF7, IRF9, ISG15, ISG20, ISG20L2, ITPA, JPT1, JTB, KCTD5, KDF1, KHDC4, KIF11, KIF14, KIF15, KIF18B, KIF20A, KIF21A, KIF23, KIF2C, KIF4A, KIFC2, KISS1R, KLC2, KLHDC9, KMO, KNOP1, KNSTRN, KNTC1, KPNA2, KRT8, KRT80, LAGE3, LAMP3, LAMP5, LAMTOR2, LAPTM4B, LAPTM5, LARP4B, LEO1, LIG1, LLGL2, LMBR1, LMNB1, LMNB2, LNX2, LPXN, LRBA, LRR1, LRRC8E, LSM4, LSR, LY86, LYPD3, LYPLA2, LYSET, LYZ, MACO1, MAD2L1, MAD2L2, MAGED2, MAGEF1, MAL2, MANEAL, MAP3K9, MAP7, MAPK13, MAPKAPK2, MARCKSL1, MARK2, MASTL, MB, MBOAT2, MBOAT7, MCM10, MCM2, MCM4, MCM8, MDK, MED14, MED17, MELK, METRN, METTL1, METTL26, MIF, MINPP1, MISP, MKI67, MLLT11, MLPH, MLST8, MMEL1, MMP12, MMP9, MND1, MOB1A, MORN2, MOV10, MPC2, MREG, MRGBP, MRPL13, MRPL14, MRPL3, MRPL42, MRPL48, MRPS17, MRPS23, MSI2, MSMO1, MTERF3, MTFR1, MTFR2, MTHFD2, MUC1, MYBL2, MYO6, NAA20, NAA40, NANS, NAPG, NAXE, NCAPG, NCAPG2, NCAPH, NCEH1, NDC1, NDC80, NDE1, NECAB3, NECTIN2, NEK2, NEU1, NFE2L3, NFKBIE, NHERF1, NME1, NME3, NMRAL1, NOD2, NOLC1, NOP2, NOP58, NPNT, NSUN2, NUDT16L1, NUDT21, NUF2, NUP205, NUP58, NUP62, NUSAP1, NUTF2, NVL, OAS2, OAS3, OCIAD2, OCLN, OIP5, OLR1, ORC6, ORMDL2, OSTC, P2RX4, P4HB, PABPC1L, PAFAH1B3, PAG1, PAGR1, PAICS, PAK2, PAK4, PANX1, PAQR4, PARP1, PARP12, PARP9, PAXIP1, PBK, PBX1, PCLAF, PCNA, PDCD6, PDIA4, PDIK1L, PEX13, PFN2, PGAP6, PHKA1, PIGM, PIGU, PIK3R2, PILRA, PIMREG, PIP4K2C, PKM, PKMYT1, PLA2G12A, PLA2G7, PLAAT4, PLAUR, PLEKHA6, PLEKHF2, PLK1, PLPP2, PLPP5, PNO1, PNP, PNPT1, POGK, POLE2, POLR2H, POLR3K, POP7, PPDPF, PPIH, PPIL1, PPP1CA, PPP2R1A, PPP4C, PPP5C, PPRC1, PPT1, PRC1, PRCC, PRDX1, PRKCZ, PRPF19, PRR15, PRR15L, PRR7, PRRG2, PRRT3, PRSS8, PRXL2B, PSD4, PSENEN, PSMA5, PSMB2, PSMC4, PSMD12, PSMD14, PSRC1, PTP4A1, PTPN1, PTRH2, PTTG1, PUS1, PUSL1, PYCR1, PYCR3, RAB11A, RAB11FIP1, RAB15, RAB17, RAB26, RAB27A, RABIF, RAC3, RACGAP1, RAD1, RAD51AP1, RAD54B, RALGPS2, RAMAC, RANBP9, RAP1GAP, RAP1GDS1, RASL11B, RBBP6, RBM47, RCC1, RCC2, REPS2, RFC2, RFC4, RFX5, RGS1, RHBDD2, RHNO1, RIT1, RITA1, RMI1, RMI2, RNASEH2A, RNF213, RNPEP, ROGDI, RPA3, RPN2, RPP38, RPP40, RPS6KA1, RRM2, RSPH1, RTKN, RUSC1, RUVBL1, S100A14, S100P, S1PR3, SACK1D, SACK1H, SAE1, SAMD1, SAMD9L, SAMSN1, SAPCD2, SBK1, SCAMP3, SCOC, SCYL3, SDF2L1, SEC23B, SEC24D, SELENOI, SELENOT, SEMA4B, SEPHS2, SERTAD4, SF3B4, SFPQ, SFXN2, SGO2, SHCBP1, SHTN1, SIDT1, SIPA1L3, SIX1, SIX4, SLAMF8, SLC12A8, SLC1A4, SLC20A1, SLC25A39, SLC25A5, SLC26A11, SLC29A3, SLC35A3, SLC35B1, SLC35F2, SLC37A1, SLC38A1, SLC39A11, SLC39A4, SLC44A4, SLC45A4, SLC50A1, SLC52A2, SLC7A5, SLX4IP, SMARCA5, SMC2, SMC4, SMCO4, SMG8, SMIM29, SMS, SMYD3, SNRNP25, SNRPA1, SNRPB, SNRPC, SNRPD1, SNRPE, SNRPG, SNX25, SOAT1, SORD, SPA17, SPAG1, SPAG5, SPC24, SPC25, SPCS3, SPDEF, SPINT2, SPPL2A, SPRTN, SPTSSA, SRD5A1, SRP54, SRPK2, SRPRB, SRXN1, ST14, STARD10, STAT1, STIL, STIP1, STK17B, STK36, STMP1, STRBP, STX3, STX6, STYXL1, SUCO, SULF1, SUV39H2, SYAP1, SYNCRIP, SYNE4, SYNGR2, SYT17, TACC3, TAP1, TAPBP, TASOR, TBC1D2, TBCE, TCF19, TDO2, TESMIN, TFEC, TGM2, THEM6, THUMPD3, TIMELESS, TIMM13, TIMM17A, TIMP1, TIPIN, TJP3, TK1, TKFC, TLCD1, TLR2, TM9SF1, TMC5, TMC6, TMED10, TMED3, TMEM106C, TMEM125, TMEM132A, TMEM141, TMEM14A, TMEM248, TMEM254, TMEM33, TMEM51, TMEM54, TMEM63C, TMEM65, TMEM79, TMEM87B, TMEM9, TMEM97, TMPO, TNFAIP3, TNFRSF12A, TNFSF13B, TOB1, TOM1L1, TOMM34, TOP2A, TOR3A, TOX3, TP53RK, TPD52, TPI1, TPX2, TRAF4, TREM2, TRIM11, TRIM26, TRIM27, TRIM59, TRIM62, TRIP13, TSPAN1, TSPAN13, TTC32, TTC9, TTI1, TTK, TTLL12, TUFT1, TXNDC17, TYMP, TYMS, TYW2, UBAP2L, UBE2C, UBE2L6, UBE2N, UBE2S, UBE2T, UBFD1, UBQLN1, UGDH, UGGT1, UHRF1, ULK3, UQCC4, UROS, USP18, USP3, USP32, USP38, UTP18, VAMP8, VAV3, VMP1, VOPP1, WAPL, WARS1, WDR12, WDR55, WDR90, YAF2, YIF1A, YIF1B, YIPF1, YIPF6, YRDC, YWHAZ, ZBED4, ZBTB41, ZBTB42, ZBTB9, ZC3H12D, ZDHHC13, ZDHHC16, ZG16B, ZMYND8, ZNF146, ZNF165, ZNF217, ZNF239, ZNF296, ZNF326, ZNF367, ZNF692, ZNF75A, ZNRF2, ZSCAN16, ZWILCH, ZWINT
